Paper: PMC12239772
Source: Rummagene, which extracts columns of genes from supplementary tables. Genes are given as human symbols even where the study used another organism, and not in the table's order.

Column: KGMI_A_2526136_SM8060.docx-0-HumanEnsembl
Genes (99): ADM, ADRA2A, AGT, AJUBA, ANXA13, APBB2, APOL6, ARHGAP29, ASNS, ATP8B2, CADPS2, CARD11, CDC42EP1, CDKN1A, CEACAM6, CEBPB, CLDN2, CLIC4, CLIP4, CP, CREB5, CTH, CYP2B6, DUSP5, EPHB3, EREG, ERN1, ETS1, ETV1, FASN, FER1L6, FILIP1L, FZD1, GATA2, GDF15, GPAT3, GPCPD1, GRB10, GRPEL2, GTPBP2, HMGCS1, HSPA1A, HSPA1B, IL6R, INSIG1, JAG1, KATNAL1, KLF10, KLF4, KRT17, KRT80, LAT2, LURAP1L, MAFF, MARS1, MTHFD2, MUC17, MVD, MXD1, MYRFL, NR2F1, PCK2, PHLDA1, PHLDB2, PLAC8, PPP1R9A, PRSS1, PRSS2, PSAT1, PSPH, RGS16, SCEL, SERPINB8, SH2B3, SH3TC1, SLC16A7, SLC1A4, SLC43A1, SLC7A1, SLC7A11, SLC7A5, SLC9A2, SPC24, SPIRE1, TM4SF4, TRIB3, TRPV6, TSHZ1, TUBE1, ULBP1, UNC5B, VWA2, WARS1, XPOT, ZBED3, ZNF449, ZNF675, ZNF680, ZNF891

Column: KGMI_A_2526136_SM8060.docx-0-hgnc_symbol
Genes (99): ADM, ADRA2A, AGT, AJUBA, ANXA13, APBB2, APOL6, ARHGAP29, ASNS, ATP8B2, CADPS2, CARD11, CDC42EP1, CDKN1A, CEACAM6, CEBPB, CLDN2, CLIC4, CLIP4, CP, CREB5, CTH, CYP2B6, DUSP5, EPHB3, EREG, ERN1, ETS1, ETV1, FASN, FER1L6, FILIP1L, FZD1, GATA2, GDF15, GPAT3, GPCPD1, GRB10, GRPEL2, GTPBP2, H3C3, HMGCS1, HSPA1A, HSPA1B, IL6R, INSIG1, JAG1, KATNAL1, KLF10, KLF4, KRT17, KRT80, LAT2, LURAP1L, MAFF, MTHFD2, MUC17, MVD, MXD1, MYRFL, NR2F1, PCK2, PHLDA1, PHLDB2, PLAC8, PPP1R9A, PRSS1, PRSS2, PSAT1, PSPH, RGS16, SCEL, SERPINB8, SH2B3, SH3TC1, SLC16A7, SLC1A4, SLC43A1, SLC7A1, SLC7A11, SLC7A5, SLC9A2, SPC24, SPIRE1, TM4SF4, TRIB3, TRPV6, TSHZ1, TUBE1, ULBP1, UNC5B, VWA2, WARS1, XPOT, ZBED3, ZNF449, ZNF675, ZNF680, ZNF891
